Source: Rummagene, which extracts columns of genes from supplementary tables. Genes are given as human symbols even where the study used another organism, and not in the table's order.

Genes (1019): UBC, RSRC2, SRRM2, ABCB1, SNX9, ARHGAP17, LAMTOR4, PNKD, CNOT6L, TSPAN33, SNX22, UTRN, REL, FAM133B, EIF4G1, HLA-DOB, METRNL, TPD52, CDK11B, H1-3, RBM3, CPNE5, ERH, USP9Y, SH3BP2, DIPK1B, WIPI2, EIF5, ZC3H7A, SLC7A5, RIPOR2, CCDC50, ASXL1, ARHGAP15, DDB1, NOTCH2, ARPC1B, CD19, RNF213, TMEM230, FNBP4, DMXL1, BIN2, ERP29, PLEKHB2, PTPRC, CD37, DHX36, CELF2, PIK3CA, CIITA, GRK5, FCRLA, SAMSN1, PIK3IP1, BCLAF1, OSBPL10, HIVEP3, SNRNP200, PMEPA1, HECTD1, SPTBN1, NFKBID, LCP1, ASAH1, PTMA, SQSTM1, DENND3, YARS1, YAF2, CTPS1, HP1BP3, SC5D, RIOK1, SMAD7, SFPQ, NINJ1, CCT2, ARFGEF2, EIF2S3, IRF2BP2, LAPTM5, SURF4, CCDC32, AKAP13, FERMT3, PRPF40A, RPL23, MT-CO1, UBR5, SRPRA, THRAP3, PPP1R14A, SP140, RAN, SEPTIN6, VPS13A, CREBBP, MAN2B1, H1-4, BASP1, CHST11, LTV1, HMGB1, SMC6, ADNP2, CD83, CNN2, MYL6, PLPP5, REX1BD, RBL2, ARRDC3, LUC7L3, ZFP36L1, SKIL, SLC25A3, IRF4, NDUFB5, SMPD4, TNPO1, ITGB2, UTY, DYNC1H1, ENO1, KLF2, SH3BGRL3, BUD23, MACO1, BLOC1S1, BNIP3L, PTPN1, CAST, PPIG, AIDA, PRDM4, RBM25, R3HDM4, RGS2, RARA, GPSM3, HLA-C, WHAMM, CCDC93, PSMD12, ARID5A, TNIP2, CNOT4, CSNK1A1, CDKN1A, PPM1K, LTA4H, PPFIBP2, SARAF, HLA-DPA1, CD81, GOSR1, DYNLL1, GNL3, CLIC1, FABP5, LRP10, WDR43, AHNAK, CHD6, LY86, SF3B2, PRMT2, MT-CYB, BRD4, MTF2, EHD1, MYO1C, INPP5A, COX4I1, GORASP2, SYNGR2, TALDO1, SEC61G, AP2M1, CDCA7L, FCHSD2, KRAS, ADD1, FCGR2B, CD48, HSPA9, SPPL2B, SPOCK2, CASZ1, RYBP, NOL10, RESF1, BANK1, RNF141, S1PR4, MT-ND5, RPS11, PIM1, MEF2C, NAA16, C12orf57, CLMB, PHYKPL, RFTN1, MAML2, USP12, RUNX3, LSP1, NDUFB2, CLEC2B, FOXP1, SEC14L1, YTHDC1, DCK, TNRC6A, PRDX2, HSPA8, PDLIM2, YTHDF2, GRK6, FCER2, ARPC5L, NFKBIE, RNF103, ZFP36L2, ANAPC16, IFNGR1, ADAM19, ACTR3, TP53BP2, SEC61B, CHD2, IQSEC1, ARGLU1, ANAPC5, HCLS1, CAPG, HDAC1, NFKBIB, CNOT1, TMSB10, CTSZ, BCL11A, PDE4A, GSDMD, LSM10, LAMP1, DUSP10, SAR1A, RRP1B, MAP3K2, TMBIM4, MT-ATP6, UBALD2, MEX3C, CENPC, GABARAPL2, FCRL5, CD164, MECP2, TCERG1, MED26, TCFL5, PRKCB, RCSD1, EIF1B, TBC1D5, TTC7A, STRAP, TAF4B, FOXO1, RPL4, PSMD11, PPP1CA, HSP90AA1, NDUFV2, MTMR6, PRRC2C, MED13, NUB1, MTIF3, IL21R, SRRM1, FBXW4, SOS2, ATRX, RNF145, DDX55, HLA-DMB, DOCK2, GAPT, ARHGDIA, STAG2, SRSF11, SLC25A42, TLR10, MTPN, SELENOF, GALNT1, SYS1, SH3BGRL, SRSF10, SSBP4, PSME1, TCF25, GNAI2, ADD3, ARRDC2, SEMA4B, CCND3, CD22, TGIF1, CD72, S100A9, TRABD, DCP1A, LETM1, YPEL3, ABCF1, RELA, TMEM154, HMGA1, USP7, SNAP23, EIF3B, BPTF, UCP2, BRD2, IFNGR2, RBBP6, UBR4, CHMP4B, GNAS, CD2AP, FNBP1, USP16, SIPA1L1, LARS1, PSMC3, OTUD1, RYK, MRPS26, CAMK2A, HNRNPUL1, C1orf162, RAC2, B2M, FBXO11, MYCBP2, ARL6IP1, DUT, PKM, TDG, PARVG, DDX3Y, ZMAT1, SCAF8, DRAM2, CYBA, MACF1, CYLD, DDX18, PARP14, COL19A1, VDAC1, C6orf62, CREM, CALR, COPA, LCOR, IKZF1, MICAL3, NME3, TCF3, EMB, NRROS, PPP1R14B, RNF114, TBCA, BTG1, EP300, MIS18BP1, EAF2, BLNK, LPP, MCUB, BCL7A, ZFAND2A, CHD4, TNFAIP8, TAOK3, CYSLTR1, EIF2AK2, PCIF1, ILF2, SAT1, MORF4L1, ACTB, COBLL1, EMP3, CRIP1, THAP12, BCOR, GUCD1, TXNIP, CD55, ILF3, ZCCHC10, GGNBP2, HNRNPA1, NRIP1, FMNL1, PTBP3, LUC7L2, IRS2, MIDN, UQCRB, DYNC1LI2, PTPN7, GDI2, ZNF791, PDE4B, CD79A, SKAP1, INTS6, CSDE1, CSNK1D, MT-ND6, GAB2, HIP1R, CCDC6, PACS1, CHCHD10, ARPC5, FLI1, HLA-DQA2, SON, ITGA4, TPI1, LTB, RGS16, RAB7A, FOXN3, ANKRD11, TRAF3IP3, PPP1R16B, IRF3, SAP30BP, JMJD1C, HLA-DRB5, ZNF326, STAU1, ECE1, HLA-DRA, ATP5PD, DNTTIP2, SSH2, RTF1, GABPB1, MYC, ARIH1, PDLIM1, TOMM5, HNRNPM, SLIRP, SUPT5H, SNIP1, PWP1, ACSL1, WDFY4, COMMD2, EIF4H, FAM43A, TOR3A, EZH2, RB1CC1, OAZ1, ANXA5, ANKLE2, MGST3, PTPN6, PPP3CA, NAA50, MPG, SLC35E1, ZFP91, TTC14, ALOX5, CD180, HNRNPK, RBM8A, EZR, HMGN3, SELL, TLE5, TRAPPC1, HLA-B, MAPKAPK2, FTH1, TSPYL2, RANBP2, RELB, RHOG, SIPA1, APBB1IP, SCPEP1, SMG1, EIF5A, MANBA, MPHOSPH10, NCF1, UBE2J1, SNX8, GATAD2A, PCDH9, GNA12, CNBP, TCOF1, MTSS1, NEIL1, RASGRP2, WBP11, CD52, MAP2K2, HMGN2, APEX1, RPS4Y1, GTPBP4, MSN, NUCKS1, METTL8, FCMR, EVL, CEBPZ, TACC1, IFITM2, RNASEH2C, RNPS1, TMEM160, TMSB4X, RALA, BRAF, ANKRD44, RNASET2, SERF2, SPPL2A, CPNE1, PLAC8, SELENOH, SAMD9L, CR1, ZBTB20, DKC1, ARHGDIB, CORO1A, STUB1, STK17A, HNRNPL, ERMN, SLK, POLR3GL, FCRL3, FXYD5, PCMTD1, REPIN1, TRPM7, RBM17, CDC123, KMT2C, ICA1L, SULF2, IER2, MS4A1, ARID4B, NUCLEOLIN, CLEC2D, ICE1, ABHD17A, SETBP1, CSK, MKNK2, CD82, SYTL1, HERPUD1, CREBRF, FOXK1, HLA-A, CDV3, FADS3, NFE2L2, LYZ, PPP4R2, IKZF3, IFT57, CCR7, OSBPL8, SNRPA1, TNRC6B, SP140L, ANXA6, ATP6V0D1, LAPTM4A, SLC25A45, GABARAPL1, NOP58, AKIRIN1, ROCK1, BTN3A2, EVI2B, ABCG1, ATP6V1F, ATP5F1D, RFFL, SNX2, LDLRAD4, CFLAR, NIPBL, ADK, TSTD1, SRGN, HSP90B1, RBM39, MOB3A, ELL2, CYBC1, WAS, VASP, PIM3, DIS3, DRAP1, ZNF451, TBC1D1, CHPT1, MAP2K7, TNFRSF13B, ZBTB16, ATP5F1B, SLC3A2, IFI16, HYCC1, NPEPPS, SNRNP70, CSRNP1, UBE2N, PLCG2, TMEM156, IRF2, MRPS7, METAP2, RAB21, ARHGAP45, ELF1, R3HDM2, PIGT, DBNL, DAD1, MRPL47, ITPKB, OSTF1, GNG7, RNASEH2B, PRNP, PHTF2, ZNF292, MYL12A, RBM23, HNRNPH3, PTBP1, VPREB3, ID3, SIN3A, RPS6KA5, ITPR1, ITM2B, EDF1, PRKD3, PLEKHO1, TBC1D10C, SP110, TPM3, ANXA7, ZNFX1, TLN1, RIF1, GNPTAB, ATM, NFKB2, KTN1, TAB2, RAPGEF1, SKAP2, PDE7A, ARPC4, ZNF281, ATP5IF1, CCAR1, PYCARD, GNA13, CHRAC1, CARD8, STRBP, UBE2D3, CDYL, SORL1, CCNG2, SUPT16H, BIN1, DUSP22, PAFAH1B2, CMTM6, ORMDL1, IFI27L2, PNRC1, CKAP4, PSMD7, SYK, XRCC6, LBH, MT-ND4, SYAP1, ACSM3, ARHGAP30, INO80D, BOD1L1, CD99, REXO1, RPL15, PPM1A, DDI2, TMBIM6, TRAPPC6A, CLNS1A, YBX1, SAFB2, TAMALIN, COMMD6, AFF3, COTL1, RB1, SMCHD1, SLBP, APRT, PARP1, CD44, HDAC7, GMFG, SNX10, GBP4, TBC1D22A, SNRPB, RPS24, FYTTD1, SNX29, S100A10, SHISA5, TMEM134, ATF4, BZW1, VPS36, ACTG1, TNFAIP3, MRPS35, NR3C1, LSM4, SEL1L3, FKBP1A, USP34, TACC3, RGS1, NFAT5, IZUMO4, DDX39A, FBRS, HIVEP1, RALGDS, NIFK, NSRP1, NELFCD, NIBAN3, NDUFB10, KDM5A, NT5C, CYRIA, SP100, RGCC, HMBOX1, SNU13, VIM, HDAC9, WTAP, GALNT2, DHX9, RSL1D1, ZCCHC7, TCP11L2, MYO1G, NFKB1, RANGAP1, TGFB1, FOXP4, GOLGA4, IRF7, KRR1, FAM53B, VPS28, WASF2, TCL1A, CCS, SREK1IP1, TKT, MCFD2, USP8, SERBP1, PDCD4, CIRSR, OSBP, FCRL2, RALGPS2, SMIM14, CXCR4, ANKRD12, APOBEC3C, EIF1AY, KIF5B, S100A4, EIF3A, PSMD6, RASSF5, DOCK8, TASOR2, MED13L, GNG2, DSE, AHI1, SESN3, HNRNPR, IMP4, ATAD2B, AGO2, SPINT2, ADAR, SMAP2, RHOF, DNAJC2, FTL, TRAF4, EIF5B, ZC3H15, FCRL1, SERP1, UPF3A, MBNL1, CTSS, SLC38A1, GAK, TSPAN13, CD53, RRP7A, SCIMP, CHD1, SEPTIN7, ACAP1, POU2F2, AKAP8, KMT2E, EIF3K, RSRP1, LPIN1, ITSN2, FGD2, HSP90AB1, HLA-DQB1, USP3, PSMB9, TRAPPC10, SKI, ALOX5AP, MT-ND3, ANXA4, PLEK, UBE3A, KAT6A, ELK3, SPRY1, PHKB, OGFRL1, MARCHF1, CYBB, TMEM258, RAB5C, PIP4K2A, TMT1A, FAM107B, PNOC, VOPP1, CCM2, AP1G1, BCL2L11, YIPF5, RPS26, CUTA, HERC4, KDM6B, PDIA3, IQGAP1, FAM111A, TMEM123, RPRD1B, SETD2, ADRM1, NDUFA3, PSMC1, SF3A2, ZFR, SRRT, SUCLG2, SASH3, MBP, LAT2, ARF1, IRAK3, WAC, PSMC5, TAP1, LRRFIP1, HNRNPD, PATL1, RBPJ, USP47, PCNP, BCL3, HVCN1, ZNF267, TAF1D, ALYREF, CD24, ARHGAP24, PHIP, S1PR2, FIBP, S100A6, NDUFA11, HSPA5, RPS10, HLA-DQA1, TUT4, CYB561A3, ARPC3, ICOSLG, KIAA0040, HNRNPA2B1, SLC15A4, SELENOT, JMY, CDKN2D, IDS, IL2RG, VPS13C, CARD16, RWDD1, SNX3, DUSP4, BCAS4, HLA-DOA, ZMYND8, RGS19, EBF1, YTHDF1, FGR, P2RX5, COX7C, SELENOW, S1PR1, PRELID3B, HYCC2, ZEB1, NEDD8, LEPROTL1, ADARB1, RBM38, TSPO, ARL6IP4, HSPA4, INPP5D, CDC37, TRIM38, NUP58, TLE3, CDK11A, SERPINB9, BTK, TMED2, GOLGB1, MARCHF3, DBF4, RPL36A, PHF1, SUN2, USP9X, CBX6, CD1C, PLEKHM2, HMGB2, ICAM3, BIRC2, DDX5, DDX21, SEMA7A, DDX24, AFF4, TBC1D9, DDX17, STX7, ZBTB43, LLPH, EIF3E, CD79B, GPR18
Column: mmc3.xlsx-FigS4-Acute-Inf_CoV-2-_vs_CTL-B_cells

Genes (89): TSPO, FABP5, PMAIP1, FCER1G, RPS29, CTSD, ARPC5, UCP2, CD69, CST3, IFITM2, HBB, S100A4, RNMT, MT-ATP6, NR4A2, CD53, UBC, FUS, SPON2, EIF2S3, SLC2A3, PRF1, STAT1, GRN, XAF1, S100A12, GIMAP4, ARPC1B, TNFAIP3, HBA2, THBS1, PIM3, CTSB, LY6E, S100A11, YPEL5, COTL1, S100A6, SBDS, CD84, RPS26, IL32, RPL36AL, HMOX1, CYBB, NFKBIA, FOSB, APLP2, LYZ, S100A9, AREG, SEMA6B, IFI6, RIPOR2, CD300E, HBA1, IFI44L, LDHA, OAZ1, LGALS1, CLEC2B, TIMP1, RPS4Y1, RGCC, PPP1R15A, JUN, H3-3B, TYMP, VCAN, HLA-DQB1, S100A8, KLF6, PSAP, RAB31, LGALS3, GZMA, CTSL, MNDA, FTL, PNRC1, FCAR, EIF5A, EIF1, ATP6V0E1, C5AR1, JUND, IFITM3, ALOX5AP
Column: mmc3.xlsx-FigS4-All_MIS-C_vs_KD_CoV-2--All_PBMC

Genes (245): SEMA6B, PLIN2, JUNB, PDK1, FCGRT, G0S2, HLA-DRA, SEC62, HLA-DPA1, DDIT4, GNA15, JMJD1C, NDUFB1, FAM20C, ZNF503, HIPK2, RNMT, ASPH, SERPINB2, NOTCH2, ZNF292, PHLDA1, TXNIP, ZFP36, ITGA4, WARS1, PLAC8, TAOK1, RPS4X, THBS1, PLAUR, FGL2, LDHA, ARPC5, EIF1AY, SLC2A3, RNF24, DHRS3, MT-ATP6, UBC, ACTR2, LILRA5, LGALS1, PTPN6, CAPNS1, FAM162A, PGD, ALOX5AP, SDC2, PTGS2, S100A8, HBEGF, AIF1, RPS4Y1, FABP5, HK2, CELF2, ANGPTL4, LITAF, SAT1, TGFBR2, PIM3, EIF5A, GLUL, CYTH4, TMEM176B, RAB31, ICAM1, MT-CYB, VMP1, BNIP3, ZNF395, MEF2C, FCN1, PTGER2, ADM, STAT1, HADHB, HLA-DMA, UGCG, STK24, PFKFB3, RASGEF1B, C5AR2, TRIP12, NCOA4, NFKBIA, GPR183, HBA1, KLF4, EREG, VEGFA, RPL37, ATP5ME, SULF2, TCOF1, ETV6, GIMAP4, JUN, SOD2, TMEM170B, PNRC1, ASAH1, ELL, EPB41L3, BTG2, ARF6, BHLHE40, NFKB2, CCL7, RETN, PGAM1, CYRIB, FCAR, IL1B, NCOA3, TOP1MT, LSP1, FTH1, RNF213, VDAC2, HBB, CXCL2, RIPOR2, XAF1, TIPARP, NOTCH1, TMEM123, NGLY1, FOS, CXCR4, IL1RN, FLNB, HLA-DQB1, HIC1, MX1, PPBP, DENND3, CRIP1, CCL2, RPS21, ENG, BTG1, ERO1A, EZR, HLA-DQA1, ATP13A3, CD93, EIF4A1, S100A12, IFI16, RPS29, ARRDC3, JUND, ARL4A, ITGAX, GAS7, ARHGAP27, KDM6B, EGR1, CTSL, PPP1R10, UTY, BID, IFI6, SLA, AAK1, GADD45B, SGK1, CD63, NABP1, CLU, VDAC1, HLA-DRB1, DUSP1, CBX6, CD84, ZFP36L1, TNFAIP3, SYK, ISG15, GADD45GIP1, SAMSN1, CTSD, LILRB2, PLK3, LY6E, BNIP3L, PPP1R15A, MYLIP, NXT1, RNASET2, CD74, CLEC2B, FUCA1, RPS28, CD83, HSBP1, RPL37A, TPI1, CSTB, IFITM3, FOSB, VOPP1, RLF, NDRG1, CD4, RPS26, ID2, NFKBIZ, ADD3, LGALS2, HILPDA, MSR1, COXFA4L3, CYP1B1, EIF2S3, NLRP3, CTSB, SP100, SLC11A1, RGCC, CD300E, CALM2, HLA-DRB5, IFI44L, RUNX3, PPP2R5C, HMGB2, P4HA1, H3-3B, BZW1, MARCKS, FUS, HLA-DQA2, H2AC25, SMIM3, HLA-DPB1, PHACTR1, HBA2, SLC44A1, LYN, S100A6, IER2, MXI1
Column: mmc3.xlsx-FigS4-All_MIS-C_vs_KD_CoV-2--Monocytes_cDCs_pDCs

Genes (75): KLRD1, CD69, KLF6, NFKBIA, DDX3X, LAIR2, PIM3, NFKB2, IRF2BP2, UCP2, HBA2, DUSP1, AREG, CD53, RNF213, MBP, STAT1, MT-ND2, S100A11, NINJ1, LY6E, PMAIP1, PSMB9, HSPA5, RPL36AL, TUBA1A, EIF5A, PNRC1, RPS26, ISG20, XAF1, RPS21, MYADM, JUN, FCER1G, MYL12A, HBB, IFITM3, HBA1, HEBP2, SPON2, GIMAP4, LGALS1, OAZ1, PRF1, EIF1, FUS, PPP1R15A, RGCC, ELF1, IL32, MT-ATP6, IFITM2, IFITM1, FOS, MT-ND4, YPEL5, TNFAIP3, H3-3B, DDX17, MT-CO2, UBC, GZMA, SBDS, RPS29, ARPC1B, MYOM2, RELB, ARPC5, JUND, NR4A2, RPS4Y1, WHAMM, IFI44L, RIPOR2
Column: mmc3.xlsx-FigS4-All_MIS-C_vs_KD_CoV-2--T_cells

Genes (75): HLA-DRB5, AGO2, ATF7IP, EIF1AX, CD69, ARPC5, HBB, FOS, NFKBID, SC5D, HBA1, TRAF3IP3, PIK3IP1, CD79B, RIPOR2, PELI1, RCSD1, SLC2A3, OSBPL8, MT-ND3, SKIL, RARA, HLA-DQB1, UTY, LY9, MBP, HLA-DPA1, PRDM2, ATP6V0E1, NR4A2, EIF1, TAGAP, EIF2S3, IFI44L, LRRFIP1, IFI16, HVCN1, XAF1, MT-ATP6, PPFIBP2, CD53, DDX3Y, EIF5A, KIAA0040, FCRL5, PPP1R14B, ACTG1, CD82, VIM, FOXP1, USP9Y, TSPAN33, MX1, MAP3K8, UBALD2, STAT1, HLA-DRA, ZBTB16, LDHA, MIDN, TGFB1, H3-3B, STX7, MT-ND4, RPS4Y1, INPP5D, PMEPA1, SPPL2B, TCL1A, IFT57, PLEKHO1, UBC, EIF1AY, TRIM38, ZFY
Column: mmc3.xlsx-FigS4-All_MIS-C_vs_KD_CoV-2--B_cells

Genes (333): MS4A1, RBL2, DUSP2, RPS4Y1, PTPN6, HERPUD1, TCL1A, KIAA0040, DOCK8, IRF9, ATRX, BHLHE40, GIMAP1, SNX2, SMIM14, CD79A, ISG15, PSMB8, NOP10, EIF5, PIM3, GIMAP4, EIF1, IFIT1, GNLY, FGL2, CENPK, RPL21, HSPA5, S100A9, TNFAIP8, LAP3, RPL3, IFI35, SP100, VPREB3, G0S2, BST2, CHMP5, CD27, SP140, CD8B, SCIMP, LGALS3, SELL, CSRNP1, NAMPT, NIBAN3, ZBTB43, SELENOK, CD63, CCDC59, ACTR3, TRABD2A, BTN3A2, ARPC5, IFIT3, LAPTM5, EGR1, SNX9, CLEC2D, GZMH, TAP1, CX3CR1, PIK3R1, MT-ND3, RBM39, JUND, CD74, HIF1A, ARHGAP30, GBP2, FCMR, SAMD9L, MBNL1, RBX1, TNFAIP3, BANK1, ID2, DDX60L, CD83, HLA-DRB5, ATP6V0E1, PAX5, IRF2BP2, MT-ND4L, LEF1, GBP4, TRAT1, RGS2, MAFF, WASHC4, IRS2, WHAMM, RPL27A, S100A12, IFI16, NXT1, IL16, NCOR2, TMSB10, BCL11A, PNRC1, ETS1, RPS26, HLA-DRB1, SYAP1, SRGN, ADD3, DDX17, KLRB1, DUSP6, REL, BTG1, NFKBIA, SBDS, ACTB, TLR10, TOMM7, CXCR4, RBM38, YPEL5, MPEG1, RALGPS2, DNAJB6, C16orf54, IER3, H3-3B, CFD, CAP1, CD37, PPM1K, GBP5, CYBB, SYTL3, TMSB4X, PDE7A, TRIM38, PSMB9, UBE2L6, TRAF3IP3, IRF2, SP110, SOCS3, UPP1, PMAIP1, IL2RG, AFF3, IKZF3, RNMT, TCF4, MZB1, CCL5, NT5C3A, TSPYL2, PLAUR, SWAP70, RPS4X, CD47, IL32, EIF4A1, RUNX3, TMBIM4, HERC4, NINJ1, DDX21, TSC22D3, MAP3K8, PFN1, RPS29, ACTG1, MX2, MIDN, UBC, MT-CYB, KDM6B, EPSTI1, TMEM154, ITM2A, TNFSF10, OAS1, GBP1, POU2F2, WSB1, JUNB, CEMIP2, CNTRL, JCHAIN, RNASEH2B, LY6E, ZNF638, AREG, TRIM22, CD53, DDIT4, KLF9, TAMALIN, RIGI, HVCN1, FUS, GLRX, RPS10, VAMP5, ZBTB10, PARP9, MARCHF1, HSPA8, DENND2D, STAT1, RSAD2, CIITA, IFITM3, SOX4, PARP1, OAS2, RPS14, CD3G, CLEC7A, SMAD7, TLE3, SAMHD1, LDHB, FYB1, APBB1IP, FGD2, CIRBP, CCR7, GABARAPL1, SELENOH, PSME2, TRAF5, FCRL5, DAPP1, STX7, CTSW, HNRNPF, FTH1, CORO1A, MYL12A, CD52, MICOS10, LBH, DTX3L, CCNL1, ZNF331, TXNIP, HLA-DQA2, RNF213, ITGA4, UCP2, XAF1, MEF2C, ACTR2, CD79B, C5AR1, KLF2, CEBPD, TRA2B, SLFN5, BTK, JUN, JOSD1, MRPL20, IFI44, H1-4, TENT5C, ISG20, DCK, H1-10, FOXP1, FOSL2, DBNL, PDE4D, NR4A2, ISCA1, YIPF4, IFRD1, METRNL, MX1, IFI44L, RPL36AL, PELI1, MT-ND5, DYNLL1, HLA-DQA1, HSP90AA1, SF1, SLC2A3, SPIB, EIF2AK2, TYMP, PER1, PPP1R15A, RAC2, CD3D, CSK, PLAC8, MYOM2, GADD45B, IER5, LCK, RIPOR2, CD69, KLF10, RETN, SFPQ, APOL6, FCRLA, DBF4, BZW1, SAMD9, BCAS2, GAPT, STAT2, ATG2A, ABRACL, PPIA, LTB, ARPC1B, GIMAP7, DDX60, UTS2, IRF7, MAP3K1, IFI6, RBM3, ARL6IP5, IFITM2, TRIM56, EVL, CD72, CEBPB, PTPRC
Column: mmc3.xlsx-FigS5C-MIS-C_CoV-2_vs_CTL-All_PBMC

Genes (721): LMO2, IRF7, NIN, OSBPL11, ZEB2, TUBB1, UTRN, NR4A3, NHSL2, RPL34, GAPDH, HSBP1, MACF1, DNAJA1, EPC1, MEFV, CCL3, PLAUR, MARCHF1, EPSTI1, ETNK1, RPL26, CXCR4, EEF1A1, JUNB, WTAP, GCH1, SIVA1, CD300E, TAP1, UPP1, PARP9, TLE3, SELL, REL, HMGA1, HAPSTR1, IFI6, MOSPD2, HLA-DQA2, RPS14, SYK, TUBA1A, FTH1, TAOK1, EGR2, PHLDA1, UCP2, RPL3, NSL1, FKBP15, COA3, IFITM1, RPL11, CDKN1A, APOBEC3A, LILRB1, ATP6V1A, ITGAL, CASP1, ZNF217, PBRM1, VDAC2, PSMB8, ADM, TRIM38, KCTD12, NCOA4, MAFF, NT5C3A, GBP1, DNTTIP2, COPB2, RNF144B, SOX4, ASAH1, LGALS3BP, HNRNPA0, XIAP, RAB27A, RPS29, ATOX1, RPL13A, MXD1, RPL38, IFITM3, DAPP1, APOL6, PSMA4, RPS8, YBX1, HMGB1, CAVIN2, RPS27, CD9, PPP1R14B, OST4, ICAM2, MS4A6A, LAPTM4A, RAB10, B3GNT5, ADGRE5, C1orf162, ICAM3, LFNG, IFIH1, PIK3AP1, NCF1, LSM6, RPL35A, STK38, TMEM176B, OAS2, RPL27, TAMALIN, GASK1B, ATP2B1, ADCY7, TLR4, RPL27A, NMI, MEF2C, SMIM14, CX3CR1, SOS1, SRGN, SLC71A2, MNDA, PIM3, ARHGAP17, HBEGF, RAP1B, TCF4, CPSF2, SELPLG, CAPZA1, PDE4B, C1QA, ZNF148, SREK1, TMBIM4, RPL15, SHTN1, TOMM20, RUNX3, HIPK3, MEF2A, TMOD3, CCDC59, ABRACL, CARD16, CUL1, LMNA, CREB1, MRPS18C, BAZ2B, AFTPH, KLF9, RPL6, CLTC, CTBP2, DICER1, LAP3, EVI2A, PDCD10, WSB1, STAT6, RAB8A, SERPINB2, RGS18, MAPK6, SMCO4, EREG, PFKFB3, CTSC, GBP3, CD83, RPS21, LRRK2, EEF1B2, SIGLEC1, HLA-A, RPL22, TPT1, BHLHE40, SBDS, CCR1, EGR1, FOXO3, SCO2, CEBPB, RRAS, MEF2D, PRKCD, VPS35, MS4A7, FGR, VEGFA, HIF1A, ATP13A3, SHISA5, PPBP, NXT1, GIMAP7, ADA2, PTMA, CERT1, SPTLC2, RPL32, TLR7, RNF213, NFAM1, ANKRD44, GPX4, KRT10, ATP6V0E1, SNAP23, FPR1, HMGN1, GNA13, ACTR2, GCA, STAT2, NADK, TSPYL2, GNB4, ZFP36, SERPINA1, FYB1, RPL7A, RPS12, GABARAPL1, VAMP8, TIMP1, FPR2, H3-3B, PHACTR1, FCGR1A, ADD3, OSCAR, TMBIM6, PLAC8, CORO1A, SLC11A1, RASSF3, PTPN6, TLR8, ZFP36L2, RPS3A, STX7, APOL3, TMEM154, ST8SIA4, IER2, BTN3A2, RPL23A, APOBEC3C, SLC31A2, CALM2, SKAP2, MAP1LC3B, MOB1A, SYAP1, CFLAR, RPS24, STAT1, TRAF3IP3, RPS10, CD300A, CSRNP1, LRRC8C, SRRM2, LST1, MS4A4A, CTNNB1, CYBB, RPS13, RIPOR2, ATF4, SLC25A24, RBM39, CRYBG1, GPBAR1, TFEC, PHACTR2, RPS23, NUB1, SPARC, FRYL, EIF2AK2, DOK2, RPS5, RACK1, IQGAP1, IFI44, SCARB2, NR4A2, KDM6B, DTX3L, DYNLL1, SOCS3, RPL36AL, OAS3, LNPEP, IFIT2, HNRNPU, GBP4, RPS4X, PSMB9, PRKAR1A, CXCL8, AREG, SP110, SNX17, VMP1, HSPA1A, ARAP2, LITAF, PCBP2, SAMD4A, MGAT4A, PIK3CD, IFI16, DMXL2, CD63, SAMD9L, TMT1A, B2M, KLF10, HNRNPF, RPSA, SLC16A3, ISG20, RPS2, SLAMF7, PHKB, MAP3K7CL, BTK, DNAJB6, RPL10, ADAP2, AHCTF1, BZW1, NINJ1, IFIT3, ATF3, SCIMP, SPG11, MAP3K1, HSPA6, BTF3, NOP53, RPL18, ATXN2, USP25, GIMAP6, CMPK2, WIPF1, MICOS10, TNFAIP3, USP12, LAMP2, S100A11, VMA21, DDX60, PRDX1, RAP2B, ZNF331, IER3, LGALS2, KLF6, DCAF7, RPS6, C3AR1, PARP12, DDIT4, ETF1, SRSF5, MARCKS, NICOL1, BASP1, IGSF6, C1GALT1, CLU, RPL30, ATRX, WARS1, PF4, METRNL, BST2, NRIP3, WASHC4, ZNF638, CNTRL, LILRB2, YPEL5, LILRB3, HLA-DQB1, ARHGAP25, IRF2, C9orf72, SECTM1, RIPK2, RHOB, MX2, RABGAP1L, GRK3, EEF1D, IFI35, NFKBIZ, HSPA5, SNX10, CPPED1, HERPUD1, SERPING1, FGD2, DUSP6, RNF13, SPN, HSP90AB1, CCR2, IRF2BP2, NBPF14, UBC, FOSL2, RPL5, RETN, GIMAP8, VPS13C, AHNAK, ARID1A, XAF1, SLC2A3, MBNL1, FUS, LMO4, TRIM14, ARL6IP5, TUBB4B, OSM, RPLP0, ARL4C, RBMS1, CEP350, UBE2L6, WNK1, HBB, SNX9, RPLP1, HERC5, PUM1, DYNLT1, APBB1IP, HLA-F, G0S2, TMSB10, ETS2, GIMAP1, SAMD9, LAPTM5, MYOF, ME2, OAS1, N4BP1, NCOA7, TMEM176A, FCAR, PAK2, PRR13, RPL19, EAF1, PNISR, BCLAF1, ARRDC3, LCP1, RBM3, KPNB1, TOMM7, SETX, RPS3, PLXDC2, ATP6V1B2, RPL10A, BAZ1A, RPS15A, EIF4B, SLFN11, ATF5, NLRP3, TUT7, CEBPD, POU2F2, FGL2, ADAR, TRIM56, CARD19, S100A9, TMSB4X, RIGI, ECHDC1, TCF7L2, RPS27A, MARCKSL1, FAM111A, ACTR3, HSPA8, DPYSL2, KLF2, TMEM123, DPYD, ATF7IP, XRN1, RPL29, LARP1, BCL2A1, RPL37A, IL15, DDX17, GBP5, LYSMD2, ARPC1B, GPR65, YWHAB, SHOC2, HNRNPA1, FCGR3A, DDX60L, NPM1, CSF1R, YWHAG, LIPA, NOTCH2, RIT1, CSK, PAG1, ARHGAP18, CHST15, N4BP2L2, SEMA6B, MRPL20, SCAF11, CHMP5, ZNG1A, IFITM2, GLRX, CLTA, DOCK8, APAF1, GNAQ, MX1, TNFSF13B, ID2, ANKDD1A, CD53, EIF2S1, MT2A, DUSP1, GSTP1, JUN, PER1, TNFSF10, SPOP, B4GALT1, SAMSN1, TRIM22, SMCHD1, SH3BP5, IFI44L, ARRB1, EIF1, RPS26, TGFBI, ATG3, MPEG1, GM2A, ERBIN, MYO9B, BPTF, GADD45B, PRNP, PLAAT4, PYCARD, SQOR, VIM, LGALS9, THBD, KDM5A, CCDC71L, LY6E, HLA-DRB5, SEM1, NOP10, GPR183, PARP14, GIMAP4, MT-CYB, GBP2, CLEC7A, RPL4, CXXC5, GNS, MEGF9, PRDM1, COXFA4L3, NAGK, EIF5, TIPARP, RPS18, HSH2D, FOS, TKT, ARPC5, IFNAR1, FCGRT, BTG1, OXR1, RNF149, MAT2B, RPL24, CBR1, TXNIP, RPL7, CIRBP, EEF2, UQCR10, CXCL2, AGPAT3, DYNC1I2, ZNF106, LYST, PTPRC, YWHAH, ISG15, RPS7, CBX6, CDKN2D, FOSB, IRF1, SLC43A2, XPO1, HINT1, IFNGR2, ZBTB43, TRIP12, ALDH1A1, RPL13, CAP1, RGCC, RAB20, CXCL16, PSME2, ITGAX, IRS2, LIMS1, CD81, LGALS3, KIAA0930, CYSLTR1, RPS9, SLC7A5, VAPA, JAK2, CLEC12A, VAMP5, CEPT1, PRDX3, TYMP, KCNE3, RBX1, TMPO, IL17RA, RPL9, CYP1B1, ZC3H13, SAMHD1, THBS1, MIDN, TRANK1, TOB1, ANKFY1, TAOK3, ITGA4, EHD4, LYN, JDP2, RPL18A, SLFN5, RPL37, TCF25, CALHM6, NFIL3, P2RX7, RPL14, RPL21, ABI3, LDLR, MCMBP, BID, SLC25A5, RFLNB, NACA, PDE4D, RSAD2, CYFIP1, EIF3F, PIK3R1, SLC8A1, HCK, MAP3K8, CD36, PLEKHO1, PECAM1, RBM47, RPL8, S100A12, TNFRSF1B, JARID2, IFIT1, PPIF, P2RY13
Column: mmc3.xlsx-FigS5C-MIS-C_CoV-2_vs_CTL-Monocytes_cDCs_pDCs

Genes (305): RPS10, RSAD2, SPN, DUSP1, GNLY, NFKB2, DTX3L, LY6E, CD27, GBP5, GBP1, REL, GIMAP6, ATG2A, ACTN1, SFPQ, SELL, ZNF638, SAMD9, CD2, PER1, H3-3B, BHLHE40, ENO1, NXT1, FOS, SLFN5, MICOS10, EVL, ANXA1, DNAJB6, NCOR2, JUNB, RBL2, SUSD3, IER2, KLF6, MT-ND5, RIGI, RNMT, SRGN, LIMS1, IRF9, RBM38, TMSB10, UBE2L6, FUS, SPTBN1, SOX4, CD74, CDC42, PTPRC, GIMAP7, CENPK, TNFAIP3, RPS14, H1-4, HSPB1, EIF4A1, MX2, BST2, ACTB, ACTR3, CD8B, SYTL3, PPP1R18, CCNL1, UTS2, PPP1R15A, OAS2, CAMK4, TRAT1, TMEM123, RAC2, TNFSF10, MX1, MAP3K8, CTSW, TYMP, GBP4, RIPOR2, CISH, MT-ND4L, GBP2, GLG1, RUNX3, PNRC1, BCL2, GIMAP5, METRNL, CCL5, HSPA8, RGS10, TUBB, MT-ND3, PDE7A, TAGAP, CD69, ACTR2, ARHGAP25, FGFR1OP2, CCR7, FTH1, MYC, DGKA, CEMIP2, GIMAP1, ARL6IP5, LAIR2, SERINC5, NDUFA11, DCK, MT-ND1, TSPYL2, CCT8, OAS1, PLEK, MBNL1, IER5, S100A9, SF1, ZNF331, IPCEF1, RPL13A, MYL12A, NINJ1, DDX60, GIMAP4, OSER1, C1orf56, ZC3HAV1, BTN3A2, ATRX, RASGRP1, CFL1, SBDS, S100A11, XAF1, JUN, DUSP2, PIK3R1, TRA2B, GLRX, AP1M1, PTPN6, ITM2A, NOSIP, RPS26, LAT, BCAS2, HNRNPF, MT-CYB, AREG, TMBIM4, ZBTB10, STAT1, UBC, TXNIP, TNFAIP8, RPS27A, ZFP36, DDX60L, PARP9, AIF1, BTG1, FOXP1, RPS27, AQP3, DDX21, RPL27A, YIPF4, MYOM2, IFI44, LEF1, BTG2, RAP1B, TAMALIN, GRAP2, IRS2, CSK, GZMH, FOSL2, CTSC, CD3D, IFITM2, FCMR, KLRG1, DDIT4, RPL36AL, NFKBIA, FYB1, ARHGDIB, IFRD1, LBH, SAMD3, GADD45B, CD3E, PPIA, SMAD2, LYZ, ITGA4, PMAIP1, IRF7, SAMHD1, KLF9, KLRB1, TCF7, VIM, ETS1, MAFF, KLF2, EPSTI1, EIF2AK2, RPS29, ISG20, IFITM3, RPL21, IL16, TRAF3IP3, LCK, NECAP1, ABRACL, C16orf54, CXCR4, TRIM56, CNTRL, YPEL5, SYAP1, ACTG1, IFI16, ISG15, PHACTR2, SELENOH, JOSD1, RNASEH2B, IFIT1, IL32, IFI44L, LRRN3, CIRBP, IFIT3, CCDC59, SRRM1, SP100, HERC4, WHAMM, CAP1, RPL3, NOP10, NFKBIZ, PCED1B, TOMM7, LDHB, TSC22D3, UCP2, RBM39, CLEC2D, PSMB8, DYNLL1, ADD3, DDX17, ISCA1, NR4A2, ARPC1B, PSMB9, TRABD2A, CORO1A, PFN1, HSPA5, RGS2, TRIM22, MT-ND2, PDE4D, JUND, CD3G, HSP90AA1, DENND2D, IFI6, SMAD7, IL2RG, TAP1, PIM3, HLA-DRB1, GABARAPL1, EIF1, APBB1IP, TENT5C, GIMAP2, RNF213, ARHGAP30, SELENOK, CSRNP1, SAMD9L, ARPC5, M6PR, PSME2, SP110, CNN2, RPS4Y1, ZFP36L2, IRF2BP2, TAGLN2, TMSB4X, PIM1, CX3CR1
Column: mmc3.xlsx-FigS5C-MIS-C_CoV-2_vs_CTL-T_cells

Genes (438): NFKBID, IRF9, ACTB, PIK3IP1, DCK, SMC6, ACADM, DDX60L, NXT1, MYC, GLRX, BACH1, MAP3K8, TRAF5, TCL1A, JUNB, BCAS2, HDAC1, DDIT3, CHML, SYPL1, H1-2, TYMP, IKZF3, BCLAF1, EZR, CORO1A, BICD2, SBDS, CHST12, CYBB, SP110, PPP1R2, PPDPF, PARP9, JMY, MARCHF1, RNASEH2B, TNFAIP3, DDX60, SMAP2, C16orf54, RPS20, NFKBIA, APOBEC3C, EIF2AK2, POU2F2, TLE1, IL2RG, YBX3, CLK1, HMGB2, VAMP2, ZFP36L2, EIF1B, RPS27, PLEK, C1orf162, ANKRD11, CCT8, ITGA4, GAPT, SH3BGRL, ISG15, DDX3X, S100A9, SNX2, KLF6, TSC22D3, ARPC5, RALGPS2, AREG, CD24, PTEN, CCT3, CARD16, ACTG1, RBM39, NT5C3A, IFIT3, PIM3, GNA12, PPP1R15A, ARL11, BTG1, NUB1, BST2, PSME2, JOSD1, NEIL1, REL, ICOSLG, SMAD2, CD83, ME2, RAC2, SRSF10, MRPL52, MT-ND4L, ANXA4, QRSL1, CREBZF, NOP10, SQSTM1, TSPYL2, TMEM154, PDE4B, MRPL20, IRS2, CD79B, MXI1, CFL1, TAGAP, TRA2B, ARHGAP17, LTB, SAMD9, EIF1AY, SMIM14, RPS4Y1, CCNL1, GTF2I, PSMA2, HIF1A, GADD45B, MYLIP, TLR10, CD69, DTX3L, ARRDC2, ELK4, ARID5A, BCL7B, SEPTIN6, SCIMP, RPS29, RPS26, NAMPT, TOMM7, UBTF, FAM133B, CHPT1, PLEKHO1, BTG3, PHKB, HSP90AA1, BCL2A1, HLA-DRB5, PTMA, SYK, FBXO33, CD44, CYTIP, EIF1AX, ACTR3, PRRC2C, TRAF3IP3, HNRNPH3, IFITM2, PIK3CA, ZBTB10, HERPUD1, STX7, CD47, ETF1, FCMR, APEX1, ZNF331, DBNL, SOCS3, CIRBP, IFI44L, FAM3C, WHAMM, UBALD2, IFRD1, SELENOK, LYSMD2, MBNL1, EIF1, SIT1, RPL36A, PARP1, ECHDC1, PLSCR1, SNX1, IER5, DUSP10, MKNK2, CEMIP2, ARL6IP5, XRRA1, CREM, TRIM38, GGNBP2, MX2, CD53, PRDM2, ATRX, PTPN6, TNFSF10, ARPC1B, PRDX1, CHMP5, NR4A2, PHF14, HNRNPF, HLA-F, PSMB8, HSPA8, TMSB4X, ITM2C, RBM38, JUND, ISCA1, KLF9, TCF4, GDI2, FOSB, MAP1LC3B, AMD1, DDX24, OTUD1, NR4A1, DDX21, BCL11A, RBBP6, KDM6B, IRF2BP2, BANK1, DOP1B, MX1, KLF2, PTGER4, DDX17, PPIA, PLD4, NDUFA11, SNRPD3, STAT2, IFI16, KIAA0040, IKZF1, TRMT112, FOS, RPS10, CD72, SLC35E3, TAMALIN, FCRL5, UCP2, CCDC88A, PCDH9, UBE2L6, CTCF, FGD2, FCRL2, CLEC2D, SFPQ, PARVG, CCDC32, HES1, ATF7IP2, TMEM123, NSL1, CD180, H1-10, MEF2C, SPG11, EAF2, TNFAIP8, USP16, EZH2, CD38, RPGR, GNLY, ZEB2, SRRM2, PELI1, RNMT, XAF1, MS4A1, TUBB, FCHSD2, COX4I1, BZW1, NDUFB3, IFIT1, SELENOH, WASHC4, CSNK1D, HERC5, IRF2, HLA-DQA1, CIITA, RBX1, ZNF397, SPIB, RGS2, PFN1, STRBP, BIRC3, B2M, TCOF1, PDE7A, CSRNP1, USP12, MYL12A, RBM3, DDIT4, LY6E, LYZ, IFI35, SAT1, SF1, BTN3A2, CSK, FTH1, ZBTB1, HVCN1, TRAF4, MZB1, DYNLL1, BLNK, MAP3K1, STAT1, YPEL5, LAPTM5, TMBIM4, MORC3, PSMB9, NIBAN3, IL4R, VPREB3, CAP1, RIGI, ATP6V0E1, CYB5A, BTK, BCL2L11, PLEKHF2, H3-3B, PAX5, SARAF, DUSP2, TRIM56, CCDC59, LBR, PMAIP1, LY9, ENO1, IRF7, TUBA1B, IER2, HSBP1, CXCR4, LBH, NDUFAF3, UBC, RNF213, NINJ1, SP140, APOBEC3G, NDUFA13, SAMD9L, CHI3L2, NIN, HLA-C, TENT5C, HLA-DQA2, OAS2, IFT57, DCLRE1C, RPL36AL, IDI1, HNRNPA0, ZFP36, PPM1K, MAPK1IP1L, EPSTI1, HERC4, MIDN, RIPOR2, RPL21, PER1, PTPRC, PCNX4, CLTA, LIMD1, ABCG1, XRCC5, TACC1, UQCR10, CYLD, ARHGAP30, GBP4, APBB1IP, JUN, AFF4, CEPT1, CLIC1, PLAC8, FCRLA, GABPB1, OAS1, SNX9, IFI6, GM2A, ENTPD1, ZNF638, RPL27A, NFKB1, DUSP5, NCKAP1L, TRIM22, NASP, HLA-DRB1, CCR6, TXNIP, LAT2, DBF4, YIPF4, PSME1, ACTR2, EVL, CYB561A3, ORAI2, THAP5, TRIM13, SWAP70, EIF4A1, PSMB10, LYL1, MRPS18B, BRK1, SLC2A3, DUSP1, EIF5
Column: mmc3.xlsx-FigS5C-MIS-C_CoV-2_vs_CTL-B_cells

Genes (198): BRAF, HSPA8, MT-CO1, STX7, RAC2, GLRX, GNAS, PRKCB, EZR, BIRC2, CCL4, TLN1, DYNLL1, CD52, TRABD, GYPC, RNF145, MNDA, ARID5A, FOS, GIMAP7, MT-ND3, TGFB1, PSMB9, TBC1D10C, SEPTIN2, HBB, PRELID1, OCIAD2, TRAF3IP3, SFXN1, SMAP2, TCOF1, RPS26, TMSB4X, PYCARD, PPDPF, GLUL, RPLP0, LYZ, UCP2, AIF1, THBS1, ITM2A, IFITM3, ANXA1, FCGR3A, TYROBP, ARPC5, FOSB, CPVL, TALDO1, BANK1, GNAI2, XAF1, FGL2, RCSD1, CST3, HBA2, GIMAP1, PPP2R5C, HMOX1, MT-ND2, CCR7, SKAP2, NFKBIA, CNOT6L, LBH, CEMIP2, IGSF6, IER2, RPL36A, CIRBP, MARCHF1, AGO2, CD6, ACAP1, SAMSN1, CHD1, MPEG1, POU2F2, CXCL8, GLIPR1, ASPH, S100A9, MPHOSPH8, BST2, GNLY, PLEKHO1, GSTP1, MT-ATP6, CTSL, ZEB1, TSTD1, RICTOR, ATRX, PRF1, ISG15, LEPROTL1, PLEK, CASP1, CREM, PPP1R15A, RIPOR2, GZMB, JUN, DUSP1, BTN3A2, GDI2, AHNAK, LRRK2, CYBB, ANAPC16, FABP5, KLRB1, SRSF5, RPS10, HBA1, SPN, CYP1B1, TIMP1, MT-ND4L, SC5D, TSC22D3, FCMR, FAM133B, GIMAP4, TCP11L2, HLA-DPA1, MS4A6A, CCSER2, NEIL1, PSME2, FYB1, HCST, NCF1, MT-ND5, CD79B, UPP1, HLA-DMB, C1orf162, NCF2, PTPRC, NHERF1, NDUFB2, BIN2, HNRNPA1, ANKRD12, CTSZ, CLEC12A, CTSS, MT-CO2, SEMA6B, OAZ1, MT-ND1, SNX9, APRT, CSTB, H4C3, SMCHD1, PDCD4, PIK3IP1, SESN3, ZNF331, APBB1IP, HIF1A, CARD16, CD2, CYBA, FCN1, FTH1, S100A4, MACF1, CTSW, CTSD, NFKB2, MT-ND4, CPNE1, CIB1, ANXA6, MS4A1, JAML, RBM38, DDX17, AP1S2, RNF125, SKIL, RALGPS2, FAM177A1, CRIP1, KLF4, EVL, RNF213, GCC2, KLF6, LST1, SARAF, PTPN6
Column: mmc3.xlsx-FigS5C-MIS-C_MYO_CoV-2_vsCTL-All_PBMC

Genes (174): C1orf162, KLRG1, TYROBP, BIN2, PPP1R15A, RBM38, CX3CR1, MT-CO2, KLF6, CCR7, CTSW, GYPC, ATM, ZEB1, SNX9, MT-CYB, MT-ND4L, CHD1, SAMSN1, PLEKHO1, EMP3, PTPRC, EIF4A2, HBA2, HBA1, TPST2, CPNE1, OAZ1, APBA2, FOS, SKAP1, HNRNPA1, GZMK, RPLP0, RIPOR2, GSPT1, CD226, AREG, CSTB, PPDPF, RAC2, PRF1, DYNLT1, PIK3IP1, ANXA6, CNOT6L, CIB1, DENND2D, MT-ND4, ITM2A, TBC1D10C, KLRD1, FCER1G, CRIP1, EML4, CD52, FCGR3A, PIP4K2A, SAMD3, TAGAP, TSTD1, SKIL, CCSER2, BTN3A2, ITGB1, PPP1R14B, SESN3, MAPKAPK2, RPS26, HCST, DYNLL1, HBB, DDX17, KLRF1, ACTR3, PSME4, RNF213, KLRB1, ZNF331, NCOR2, PDCD4, CLIC1, OCIAD2, JUN, NHERF1, IER2, SYAP1, SRSF5, ZBP1, XCL2, GNAS, LYZ, MPHOSPH8, PLEK, ARHGAP30, TRAF3IP3, TGFB1, DUSP1, FTH1, SPN, MT-ND5, SFXN1, TRABD, APBB1IP, S100A11, CEP78, DDIT4, ARID5A, BIRC2, GZMB, HSPA8, IRF1, ACAP1, RPS10, CCL4, LBH, SMCHD1, ADGRE5, CREM, STK10, NDUFB2, TMSB4X, GIMAP7, INPP4B, FCMR, CD6, PRDX6, CD2, SEPTIN2, RCSD1, ARL17A, PPP2R5C, LEPROTL1, CEMIP2, RNF145, AHNAK, APOBEC3G, PDE7A, EVL, PABPC1, SC5D, MACF1, GIMAP1, ATRX, MT-ND1, GIMAP4, RNF125, ANXA1, MT-ND3, S100A4, MXD4, ARPC5, MT-ATP6, MYBL1, RPL36A, RICTOR, ANAPC16, CYBA, H4C3, FYB1, NFKBIA, S100A9, TLN1, GABARAPL1, MYO1F, FAM177A1, AGO2, PTGDR, GZMH, MT-ND2, SARAF, RGCC, ARHGEF7, PDE4D
Column: mmc3.xlsx-FigS5C-MIS-C_MYO_CoV-2_vsCTL-T_cells

Paper: PMC8363470 (part 4 of 6)
